Paper: PMC9559864
Gene lists read by software from the paper's tables and supplementary files (Rummagene). Names were converted to human gene symbols, whatever the organism studied; row order is not kept.

Column: Table5.XLSX-Sheet1-Family_ID
Caption: Click here for additional data file
Genes (6): F5, F3, F9, F8, ATP5PF, F2
